Paper: PMC12896369
Source: Rummagene, which extracts columns of genes from supplementary tables. Genes are given as human symbols even where the study used another organism, and not in the table's order.

Column: JHA2-7-e70243.nxml-TABLE_1-Gene
Genes (13): EGFR PTEN SMAD4 RET FLT3 PIK3CA TP53 BRAF CSF1R FGFR3 MET PDGFRA KDR
